Paper: PMC6603153
Source: Rummagene, which extracts columns of genes from supplementary tables. Genes are given as human symbols even where the study used another organism, and not in the table's order.

Column: fimmu-10-01409.nxml--Main_functional_factors
Caption: positive roles in bone formation in vitro and in vivo, however, conflicting results exist (**Table 1**)  Effects of immune cells on bone remodelingIL-1TNF-αOSMIL-10TGF-βIFNγGM-CSFIL-4IL-6IL-17CTLA-4
Genes (7): OSM, IL1B, IL10, IL6, IL4, IL17A, CTLA4
